Paper: PMC10786726
Gene lists read by software from the paper's tables and supplementary files (Rummagene). Names were converted to human gene symbols, whatever the organism studied; row order is not kept.

Column: 41588_2023_1592_MOESM4_ESM.xlsx-Supp_Table_2b-Unnamed_4
Caption: performed on paired pre- and post-TKI treated samples obtained from 32 patients (Supplementary Table **4**)  Supplementary Table 1: Mouse tumor cell line WES. Supplementary Table 2a: Metadata of patient tumor samples analyzed using single-cell RNA-seq analysis. Supplementary Table 2b: Metadata of patient tumor samples analyzed using bulk RNA-seq analysis. Supplementary Table 2c: Metadata of human biopsies stained for APOBEC3B via immunohistochemistry. Supplementary Table 3: Signature exposures calculated from WGS of A3B-proficient and A3B-deficient single-cell clones PC9 cell lines, treated with osimertinib or DMSO for 3 months until resistant. Supplementary Table 4: Metadata of patient tumor samples processed for WES and subsequent mutational signature analysis. Supplementary Table 5a: Mutations observed in EGFR- and ALK-driven patients with lung cancer. Supplementary Table 5b: Selective putative resistance mutations observed in EGFR- and ALK-driven patients with lung cancer. Supplementary Table 6: Metadata of mice in animal studies
Genes (6): ALK, BRAF, EGFR, KRAS, MET, ROS1
